Gene lists read by software from the paper's tables and supplementary files (Rummagene). Names were converted to human gene symbols, whatever the organism studied; row order is not kept.

Genes (6): BAG6, C6orf47, CLIC1, GPANK1, MSH5, PRB3
Column: ijms-25-11137.nxml-Table_3-Populations

Paper: PMC11508217
